Paper: PMC12849277
Source: Rummagene, which extracts columns of genes from supplementary tables. Genes are given as human symbols even where the study used another organism, and not in the table's order.

Column: 13058_2025_Article_2214.nxml-Table_2-Protein
Genes (21): NHERF1 MEGF11 CPM CEP43 EPHA4 OMG PTPRM TACC3 DCBLD2 LRRC37A2 LIFR TNFRSF17 ENG TMPRSS15 MTIF3 MET ICAM5 PTPRK CST6 MECR GATD3

Column: 13058_2025_2214_MOESM1_ESM.xlsx-Sheet2-Supplementary_Table_S3_Mendelian_randomization_results_for_the_effects_of_the_protein_measurements_on_risk_of_breast_cancer
Genes (1583): ECHS1 GNPDA1 CD38 GPR15LG BOLA1 CA9 CCL7 CXADR IDS APOM SIRPB1 C1QTNF9 NTRK2 SLC39A5 SH2D1A CX3CL1 DNMBP MSMB IMPA1 TYRO3 CANT1 VAT1 CD200R1 PROS1 GGT1 PGA4 TPMT KYAT1 ICOSLG IL36R SERPINE1 ACP5 GFRAL GATD3 TMEM106A MME TPP1 LY6D IFNGR2 THY1 DCBLD2 COMP SERPING1 CD8A SUMF2 PRSS27 ENO1 PRR4 CPA4 EPS8L2 SGSH CXCL1 ENTPD2 AZU1 CD5L AKR7L GPC5 EGFR TNFSF10 BMP6 ECE1 IL17F PTPRH PAMR1 CCL21 PLXNA4 CFB SESTD1 IGFBP6 CD69 IFNGR1 VSTM2L WIF1 SSC4D ENPP2 PLG CRIP2 PTS TFPI PCSK9 TXNDC15 NUMB S100A12 OGFR TMED8 NUCB2 TMPRSS5 KLK7 KYNU TTR IGFBPL1 STAT2 SEMA3F UROS TNFRSF4 CDH15 NCAM2 CCL4 LILRB1 GRIK2 VTI1A SEMA7A SIGLEC8 COL6A3 MLN CD58 CRISP2 IL17D PGF GP1BA NCAM1 APEX1 ASRGL1 GLRX5 TNF DCXR PER3 EPHA1 MRC1 SLAMF8 PSME1 PDGFRB CD4 FAM20A PKLR SERPINA5 PROC LYPD3 CSF1 PECR ACAN PRSS53 LILRB4 FCAMR NCAN LCN15 DBNL CRH C1S SCGB1A1 CST5 ADAMTSL4 PNLIPRP2 EPO IL36G FLT4 IL7 PZP POF1B ADAMTS13 DNAJB1 SRPX NBN ACY3 ALPP SHISA5 CCL19 CRACR2A TNFRSF12A CTSS CPA2 LEPR GAL PENK PON1 MERTK PLA2G7 ACOT13 SFTPD TRIM58 VIT FCRL2 FN1 SHMT1 CNPY4 MASP1 NPPB CHGA FKBP5 NPHS1 BCHE FKBPL PHACTR2 MSLN EGFLAM VTCN1 CFH CFHR2 FHIT CA4 ANKMY2 BTN3A2 CHGB FABP4 MCFD2 GNLY PLCB2 ISM1 SERPINI1 CLEC4D CLEC12A WARS1 CXCL9 L1CAM REG1A PFKFB2 ITGBL1 SLC39A14 ERBB2 NT5E LYPD8 NUDT5 LAG3 NSFL1C CCL3 CXCL13 ITM2A SIGLEC5 SLITRK6 SMPDL3A HSPG2 VEGFB RNASET2 ITPA PDCD1 KLK14 FNDC1 FBLN2 SERPINE2 CALCOCO1 SPINT2 HS3ST3B1 TNFRSF10C EIF2AK3 NT5C ADAM9 CAPG COCH ARL2BP PEAR1 PTRHD1 PPP1R14A MRI1 SCG3 CCL28 AGXT CD300C ANXA11 CD276 CLPS GFAP GALNT2 MMP10 SMPD1 CIT MMP8 FUCA1 GZMB LACTB2 DARS1 SERPINA4 SOD2 CTSL PILRA OSMR ELN CLEC4G SORT1 NFU1 BSG CPB1 ENDOU TNFSF11 CCER2 IPCEF1 CASP7 CRIPTO VEGFA SH2B3 SDC4 PRDX1 CEACAM21 IL31RA LYVE1 S100A11 SOD3 FCRLB PTX3 ENTPD6 PM20D1 FGFR2 PSAPL1 CD5 CNTN5 CLEC7A CA3 P4HB CLEC1A WFIKKN2 GIPC3 SPARCL1 KIRREL2 SPINK2 ANGPTL1 KRT5 GCHFR ALDH1A1 CTSF CCN2 ICAM4 SLITRK2 GALNT3 SIGLEC6 ACY1 TNFSF13B SEZ6L ANXA2 CNTN4 HBQ1 CFHR4 MEGF11 CASP8 CRYGD PALM LPO AHSG AOC3 RTN4R RLN2 TFF1 HJV CLMP SBSN ACE STX7 XCL1 ACYP1 TDRKH TACC3 AFP RNASE1 LONP1 EDAR APOL1 MCEMP1 BST2 TREH GMFG TMPRSS15 NAP1L4 ACRBP SAMD9L SCARB2 TRAF2 TIMP4 OSCAR CRISP3 NOS1 TIMP3 GUCA2A CETN3 PLXDC2 CDH5 COMT CD27 FTCD SUOX CD63 DNPEP MGLL PARP1 RBP1 CLSTN2 FOLR1 TNFRSF11A DNAJA4 PCDHB15 GZMH REN AFM ADH4 PDGFA FKBP1B NAA80 COL3A1 HSDL2 TSPYL1 CLEC1B NECTIN2 CCL16 CPXM1 CSPG4 LPA TNFSF13 PLXNB2 EPHA2 C1QTNF1 PLXNB3 ARSA CCL18 PTGDS DPP4 SLAMF1 SPRR3 ANGPT1 GRAP2 SF3B4 KEL TACSTD2 EGLN1 PLXDC1 TNFRSF13C GPA33 EBAG9 CD300E CPVL AMN CTSC C8B APOC1 THBD SNAP25 GGCT NME3 ANPEP CSF2 DPP6 CEACAM8 ITGB5 PTPRB INHBB CLUL1 FABP9 TPSAB1 PILRB FGF5 VSIG10 MFAP4 MAP2K1 GALNT7 YOD1 RET LTBP2 GAS6 CD83 SERPINB9 IGF2R CTSH SELPLG ENPP5 PLEKHO1 TRIM21 PI3 LIPF SCRN1 CLEC10A ITGA6 PACS2 FLT1 ICAM3 ATP5IF1 KRT19 ITPR1 CDA KLRF1 FGL1 PIK3AP1 RNASEH2A DTYMK SULT2A1 HAVCR2 CD226 MANF GGT5 CXCL14 TGFBI CCL2 IL10RB NRP1 SERPINI2 APOD DYNLT1 TXNDC5 SCARF2 COL28A1 CNDP1 IL22 NAGA FCER2 MTIF3 PRG3 SPINK4 THTPA IL1RAP LGMN PDGFC MZB1 ITGAV NCF2 SLAMF7 SEZ6L2 SPON1 CPA1 OMD MYOM2 IDUA GUSB CDH3 VSNL1 CD59 CTSV S100A14 VEGFC IL6ST ATRAID IGF1R AGER RNF43 VSIG2 DTD1 MTHFSD CLEC4C CLU ITGA11 TBCA ITGB7 KIR2DS4 ELOA HGF RGMB ENG PGLYRP1 DMP1 GNAS C19orf12 ASAH1 HSPB1 NTRK3 ADIPOQ SCARF1 MPI LY9 PDIA4 KIR2DL2 MECR MMP12 BTN2A1 SMAD3 TALDO1 NUDT16 NHERF2 ECHDC3 ACADSB MINK1 CNTN2 COL18A1 BPIFB1 SPOCK1 LRP11 OMG TNFRSF21 B4GAT1 LRCH4 FAM13A SERPINF1 OGN CLEC14A SHBG NMI TPK1 RSPO1 CPB2 CD207 CBS GOLGA3 MAP2 CKAP4 EGF LECT2 THBS2 VSIG4 HBZ ZBTB16 WWP2 CD164 ITIH4 IGSF8 PF4 RNF149 HNMT RNASE3 APCS KLK4 ATXN3 LRRN1 RIDA DPEP2 PMVK KLK8 SSC5D CRYBB1 CIAPIN1 SH3GLB2 RILPL2 TGM2 SIGLEC10 LGALS1 NID2 ZFYVE19 CCL20 RILP PRTN3 EDA2R NBL1 CD109 PON2 FGF21 SIL1 LYSMD3 LAMA4 MEP1B REG3A FCGR3B CD160 SERPINA7 GOLM2 ADGRE1 MAN1A2 CLSTN3 MAN2B2 MAX APOF EPHB4 CD2AP DLK1 CD163 CDHR2 SDC1 IL32 TGFB1 PTGR1 C1QL2 INPP1 GLRX FAM3D VAV3 CEACAM20 FOLR2 THBS4 LZTFL1 PI16 CALCA CCL5 ESAM PRKG1 ST6GAL1 TAFA5 LMOD1 IL6R ARHGAP25 FADD ACP6 KLK12 TIMP1 CCDC80 ATOX1 MELTF PTPRC CPOX AAMDC CD40LG OLFM4 VASH1 MFGE8 NPL DXO FCRL1 GP6 PYY ERBB3 PSG1 ROR1 TNFRSF10B ERI1 WFDC1 REG4 CA14 ADA2 IL7R ACHE LILRA3 NPY TFPI2 ATRN PON3 GP5 SLC16A1 NCS1 PRAP1 PDIA5 LY75 SCGB3A1 COMMD1 THPO HYOU1 SELL MUC13 MEGF10 CFI EFNA1 TSC22D1 HLA-A LHB POSTN MDGA1 TREM2 PYDC1 TIMM10 SCGB3A2 S100P CEACAM6 DNM1 CD14 ADAM22 KLK6 C4BPB MARCO TNFRSF10A LILRA5 CD28 LILRA6 DKK1 GPC1 MOG AFAP1 QPCT GFRA1 ARHGEF5 IL2RA USP8 SEMA4D RNASE4 TNR CCN3 MET AGRP TYMP TCL1A STAMBP TLR1 ZP3 TNFRSF6B IL4R CCDC50 SIRT2 CPM CRHBP C5 CHI3L1 MST1 TGFA CD200 MBL2 CYTL1 DPP7 SCPEP1 DIPK2B FAS TOR1AIP1 ANGPT2 CEP85 ICAM2 CBLIF ULBP2 BPIFB2 APOE RETN KIT CDH17 MSTN ERMAP CCL13 CLEC4M DFFA SPP1 FCAR CXCL5 CHCHD10 FABP2 HS6ST1 ADAM23 CDHR5 PTPRR VNN1 CFD KLB ADA CD74 KHK CD209 SNX15 NRP2 SMOC1 PXN DNAJC6 COQ7 MEGF9 PLTP BAG3 IL16 PTPRM HRC C6orf58 COL4A1 S100A4 CTSB TIPE2 FUT8 TGFBR3 CALB1 S100A16 C9 VSTM1 STAB2 DDR1 GSTA1 DGCR6 NINJ1 NOTCH3 FSTL3 CLEC4A CD80 SUSD1 HPGDS LCP1 CEACAM1 CRADD NRCAM IGFBP3 RBP5 GALNT5 CD300A PPCDC SPRY2 CALCOCO2 CLEC6A DBH CD99L2 TIMP2 TIE1 REEP4 WASHC3 CD36 PSCA CFHR5 TFRC LGALS9 PEPD PLA2G15 UBE2L6 DTX3 IL18 SDCCAG8 SFRP4 GC CTBS TNFRSF1A LRG1 BOC C3 APOA1 GGACT FASLG CD84 JAM2 NPC2 RBP2 APP LAYN SEPTIN8 PDGFRA TEK S100A13 SEMA4C COL24A1 STC2 PTPRN2 CRELD1 NAGPA LCN2 SPTLC1 BLNK SIAE LTBP3 EREG MSRA SPARC BANK1 PLAU SLURP1 FXYD5 B3GNT7 A1BG GPHA2 TBCC LILRB2 BCAN SCLY INSL5 COL9A1 CEP20 HAVCR1 PLAUR CD244 TNFRSF13B BST1 KLK11 FSHB ENO2 CCL15 SIGLEC9 IFNAR1 PINLYP SUSD4 C7 MMP1 IGSF3 CILP TPSD1 KITLG UPB1 CD300LF PRKAR2A VAMP5 MCAM MINDY1 RBP7 AGT KLK10 CD40 KLRD1 STC1 PTPRZ1 DDC LRPAP1 TCTN3 DSG2 PCSK7 CCL8 ABO DSG3 LRRC37A2 LPL PLA2G1B VSIR INSL4 CD1C SNX9 PGLYRP2 CEACAM5 GMPR2 MEP1A VWC2 IL22RA1 FOLH1 MYOM3 DLL1 IFI30 VWF PRTG TNFRSF19 BTD FAM171B HSPA1A NOTCH1 SIRPA CST6 CTRC YES1 PRTFDC1 HS1BP3 CST7 CDSN PNLIPRP1 CRNN GFRA3 CTSD LY96 CXCL6 GM2A HRG TNFRSF14 CDCP1 VWA1 ERN1 POMC AXL STX8 ISLR2 DSC2 MMP3 HMOX1 LAIR1 ANG LRTM2 PKN3 DCTPP1 AMY2B COL15A1 SERPINA12 FOLR3 FCN2 PPL DNER ARHGEF10 HSD17B14 PSAP BMPER MATN3 PVR PAEP TNXB UMOD CST1 BAIAP2 HEG1 ARG2 C2 CD248 CNTNAP2 F12 CST3 WFDC12 AGR2 NPDC1 C1QTNF5 COL1A1 CRTAM RAB11FIP3 BCL2L15 IGDCC4 IL33R TINAGL1 FGF23 TF GHRL QSOX1 SORCS2 CYB5R2 CHAD CNTN1 APOA4 SPINT1 FOXO1 GGH CD274 EFNA4 KLK13 TGOLN2 IL12RB1 CHRDL2 LTBR ENPP7 NFASC IL15RA IL1RN NT5C3A NUB1 CDKN1A FSTL1 FBP1 ART3 ITGB6 KAZALD1 MDK CR2 ICAM5 TXNDC9 TBC1D23 HEPH SELE LIFR MATN2 PDCD5 CEP43 FRZB HLA-DRA IGSF21 SEC31A ENTR1 TSPAN8 ITIH3 CD22 ESM1 DDAH1 CCL26 APBB1IP CASP3 GZMA KDR LILRB5 VCPKMT VCAN CD72 CHMP1A BTC ERP44 HMCN2 CMC1 ROBO4 CPQ SOST C1orf116 PDCD6 TCN1 EZR TNFAIP2 ENTPD5 TSPAN1 EDIL3 CD34 TIMD4 CD6 GBP1 TNFSF8 PDZK1 ROBO2 IL1R2 KIR2DL3 LGALS4 ITGAL ADD1 NID1 IGSF9 MGMT ROBO1 OPLAH GIT1 PTPRF F3 CTSO FST AIF1L CEACAM16 RTBDN SFTPA2 SERPINB6 UBAC1 LGALS3 ANGPTL3 RGMA ACVRL1 CSF1R EFCAB14 ASGR1 NHLRC3 SNAP29 DNAJC21 BPIFA2 PTN CDHR1 SERPINA6 PAPPA CTSE IL1R1 CLEC5A HGFAC NPTX2 MUC16 PTPRK GLB1 GPRC5C CDH2 TNFSF12 IDO1 NELL1 TNFRSF1B PRG2 CBLN4 PVALB SLITRK1 RBPMS2 RECK SERPIND1 CA6 CRIM1 CREG1 CHMP6 MTSS2 CFP KIR3DL1 RELT MMP9 CD70 RARRES2 ADAMTS15 LILRA2 CDH6 F2R CD7 GLA AREG PRRT3 IL10 ELAC1 TGFBR2 BCAM ACE2 PRSS8 CHIT1 BLMH PRSS22 SLAMF6 TYRP1 SUSD5 TP53I3 FCGR2B AGRN KLK1 ORM1 CEACAM19 FGFBP1 SERPINA11 SPINK1 PCBD1 CRTAC1 SSNA1 CLIP2 CCL11 CXCL17 CDON CCL27 TDP1 ATG4A TOP2B GIMAP7 FCN1 LTA LEFTY2 ARSB TNN CEMIP2 DAPK2 ADAMTS8 VASN UXS1 IL17C SCARA5 KLRK1 PRSS2 SERPINB1 GSTA3 DOK2 CHRDL1 NMNAT1 CSF3R AMY2A CCL23 CERT1 ASPSCR1 F2 ADGRE5 ADGRD1 HPSE CES3 ADAMTSL2 CCN4 TFF2 IL19 MYOC SIGLEC7 FCGR2A PTPRS IL17RB TG KLKB1 OPTC ASAH2 APRT BMP10 TREML2 CD79B STK4 GALNT10 NCR3LG1 NADK FGFBP3 CELSR2 SCN4B GPR37 THSD1 CSF2RB CCL17 F10 LAMP1 CLC F7 CD101 PAG1 CXCL12 WFDC2 CD55 TNFRSF9 NPTX1 ENPP6 LGALS8 DPT MUC2 ECM1 WFIKKN1 APOA2 CD302 CRYZL1 GRHPR FUOM COLEC12 LAMP2 MMP7 FLT3 TNFRSF11B KLK15 C1RL CR1 FETUB DPEP1 PODXL2 CES1 LXN SPINK5 SMOC2 NECTIN4 PLB1 COL5A1 AMIGO2 NHERF1 GSR ENO3 CHL1 PODXL ADAMTSL5 F11 C1orf56 TNFSF14 SUSD2 GRP NTF3 HCLS1 NFE2 PCDH1 MILR1 C1R WASF1 SEPTIN9 EHD3 ANGPTL7 OXT FCRL5 TNFRSF17 PRCP IFIT3 ADH1B GPIHBP1 UROD TMEM25 ADGRB3 NAGK NELL2 SFRP1 CCN1 ALCAM SNX2 TNFRSF8 CTHRC1 FAM3B EFEMP1 FKBP14 PROK1 HYAL1 TCN2 IL12B CXCL8 RRM2B FAM3C ST3GAL1 FCRL3 FAP MIA GFRA2 FLRT2 PCDH12 REG1B CA12 F13B ADAM15 FKBP4 ADGRE2 CASP10 PSRC1 HMOX2 IL18R1 ADGRG1 FGFBP2 SERPINB8 AKR1B1 LBP CCL24 LRIG1 MPO FCRL6 EGFL7 CPE PLAT GP1BB ASGR2 DKKL1 TXNRD1 PRND MFAP5 IL17RA NAAA LSP1 LDLRAP1 SERPINH1 PPBP FURIN CCL22 FABP6 CCN5 CTRB1 EPHB6 SERPINF2 IL18BP IGFBP7 VEGFD FGFR4 SCGN TLR3 PCDH7 MANSC4 ARG1 NOMO1 PLA2G10 HSBP1 IL5RA DKK4 HLA-E TNC ITGB2 ACAA1 GSN MEPE DBI SELP CAPS NPTXR B4GALT1 CNTN3 RNASE6 DRAXIN SERPINA3 VMO1 GRN VNN2 CA1 SIGLEC1 DNAJB6 GDNF OSM PKD1 MAMDC4 PCDH17 CA13 SORD PIBF1 LTB PLA2G2A IST1 OLR1 PIK3IP1 ADAM8 ABHD14B LAIR2 DSG4 INHBC IFNLR1 GHR CD48 NCR1 CGREF1 TFF3 DPP10 SERPINC1 BCAT1 SYAP1 AMBP LYZL2 EPPK1 LAMB1 SERPINA9 SPESP1 FABP3 CACNB3 ANXA3 LRRC25 DKK3 BIRC2 ARB2A CELA2A CXCL16 PGD PDCD1LG2 MOCS2 CD33 CELA3A CD86 JAM3 AARSD1 FGA ICAM1 ADAMTS4 SDK2 GP2 ITGAM LCAT CTRL APOBR FIS1 RSPO3 CLEC3B OBP2B F11R PAM CD46 EPHA4 ERBB4 CLEC11A ASPN C1QA MYDGF MXRA8 PIGR CCL14 NXPH3 ATXN10 YAP1 RAB44 COL2A1 CXCL10 CA5A GNPDA2 CTSZ WNT9A PKD2 GPNMB PCDH9 MSR1 XPNPEP2 OGA PDE5A PPM1F SCAMP3 LGALS3BP FGF2 CAMKK1 KLRB1 GCNT1 ESYT2 UBXN1 DSCAM LAMP3 CD300LG IL13RA1 DRC8 CXCL11 IGFBP2 PDZD2 NOTCH2 CRELD2 MAMDC2 ITGA2 CCL25 PNMA1 VCAM1
